Paper: PMC11004814
Source: Rummagene, which extracts columns of genes from supplementary tables. Genes are given as human symbols even where the study used another organism, and not in the table's order.

Column: mmc2.csv--Gene_Symbol
Genes (1618): ABCF2 SPTLC2 TFG IKBKG MRPS5 TRIM27 SPTLC1 DDX3X RTN4 SPCS2 RPA1 LRRC59 WDR1 TBK1 TUBA1B XRN1 RRM1 IARS2 SOAT1 SPHK2 HARS2 PMPCA SUCLA2 ABCB7 RIGI APRT ACLY NPEPPS ERAL1 SKP2 GLT8D1 KIF3A EPS15 LONP2 EPHA2 FASTKD5 FASTKD4 YTHDC1 EXOSC10 PRKN DDX19A XPO1 ETFB EIF4G1 DLST EIF2B1 HLA-C PPARGC1A RPS3A PIP4K2B PTPMT1 DBR1 SORD PRKCI DHX57 SLC12A2 GTPBP1 RARS1 CSE1L BCL2L13 XRN2 RPN2 IPO5 HSD17B12 LRPPRC GNL2 CHMP5 FAR1 NUP214 SPG21 OPA1 ATP4A DCXR ANXA2 YARS1 FNIP2 DSG2 ARMCX2 AAMP LARS1 HSDL2 AAAS DNAJA1 OCRL CTNND1 ATP5IF1 COPZ1 ATP2A2 CLPP UBA52 GFAP LIG3 METTL17 RPS23 GALK1 FBXL4 GADD45GIP1 ACTB RFC5 GTF3C5 TOMM22 PIK3C3 RPS27L SAMHD1 CHAF1B SCO2 ATG2A ACTN4 RPL24 IGF2BP3 GPHN CTNNBL1 ALB MRPS9 TBCE CPSF2 NCKAP1 YWHAG PSMD4 TRNT1 BCCIP FKBP8 RPS8 EED LGALS1 DNAJA2 LMNA ZC3HAV1 OCIAD1 OSBPL5 FBXW7 TOMM6 PRKACA SEC61B STRAP MRPL37 RPL22 LANCL2 TNF SRP54 ZFYVE16 APOB CNOT4 SF1 PAICS AP2A1 GLUD1 AUP1 ATG9A MCM5 AHCY PTCD3 TDRKH TRIM21 MAP1A IGF2R PA2G4 MAP2K1 SEC24C NSF ARIH2 SLC33A1 LRRC40 MAP2K7 EEF1A1 SNX1 TUBB6 LDB1 PICALM SF3B1 TRA2B SEPTIN10 TUBB2B COQ6 DAZAP1 SNX2 UBXN6 SENP3 SLC25A24 ACTN1 TRAF2 RSL1D1 HNRNPA1 DHFR SCRIB DCTN4 SLFN11 ARL6IP5 LONP1 U2SURP RBM25 UCKL1 PIK3R4 UBA3 THOP1 PEX13 DDX27 SEPTIN7 PSMD8 TUBA1C TARS2 DCD TRIP6 STOM RBMX RANBP2 ILK CCT4 OAT ARIH1 NUP54 MRE11 KDM3B GFM1 LMNB1 CSNK2A2 ULK1 FBL PHB1 POLD1 EHD1 AP1G1 MAPK15 PTGES3 PANK4 BRIX1 CYC1 RAD23B TOMM70 NDUFAF4 RFC3 PRKAR2A FARSA EIF4A1 CPVL CCT6A SCRN1 SLC2A3 ACTBL2 FLNC CNN3 MAP1LC3B BCL2 HNRNPU USP33 NR4A1 STX17 NARF SFXN1 PARL CORO1C DOCK7 ACTRT1 ELP3 ATP7B EIF2S1 TMEM11 RPL7A YWHAB EP300 CISD1 OSBPL11 FANCC SMU1 CCT8 TFRC TBL1XR1 TSG101 WDR41 ELP1 CORO7 RELA SELENBP1 EIF3E HILPDA DCPH1 IQGAP1 TUBAL3 APEH BET1 RTCB SIRT1 LAMP2 WDFY1 STT3A VPS26B A1BG UBLCP1 SPTAN1 FBXL18 RPL11 CAPZB ANO6 MTA2 UBA2 NOP58 UBR4 SEC63 CSNK2A1 CYP20A1 L2HGDH UPF1 GPD2 PUM2 WRNIP1 SEPTIN8 RPS12 TLN1 FLII VDAC2 FSCN1 WDR12 NUP155 VAPA OSBPL8 SCFD1 ABCF1 STXBP1 RIPK1 CKB ADAM17 PAFAH1B1 EHD4 XRCC5 RPL17 ST7 ACBD3 PRPF19 CUL4A PATL1 MAPK8 MAGT1 IDH1 IMMT GTF3C1 CUL5 FDXR MRPL44 HK1 MAP1LC3A SLC25A12 RPL7 NONO WIPI2 ACTC1 PIGT SHMT2 FBXO22 PRCC DLD SRSF6 CFL1 SLC12A4 BBC3 NAA16 FTMT EIF4A3 MBNL2 DTL DSP KRT15 ARF4 POLR2H THUMPD1 LANCL1 REEP5 DNAJC3 EXD2 MCCC2 DYNC1H1 OSBP SEC16A BNIP3 ALDH7A1 ITPR2 HMGCS1 RPS6 VTN BCKDK PRPSAP1 CPT1A ACO2 RCC1L PRPF31 NLE1 CLPTM1L MAGOHB CS EIF3A MFF UGDH RAD9A CYP51A1 ARPC2 HBD NKAP LGALS3BP CFAP20 SRC EPB41L3 IDH3A NME6 DYNC1I2 DERA MTMR9 FXR1 NME1 GCC1 B3GAT3 STAM2 RFWD3 FUS SEPTIN2 TCP1 HDLBP PFKP PFAS EXOC4 MTARC1 HSPA8 SRSF4 NBN RNF31 PSPC1 VWA8 ATAD3A SACM1L RHOA DHRS7B IL25 PPP5C STX12 PAK2 CLUH PI4K2A PTEN RANGAP1 TBC1D24 GDAP1 WASHC4 MAPK14 PLAA RTF1 KRAS BLOC1S1 HACL2 HRAS RDH13 TRIP11 GOLGB1 CSNK2B STARD7 MFN2 SAR1B KIAA0232 IARS1 PDHA1 RPL10 RACGAP1 TBC1D5 SEH1L SEC31A SCD DHX29 PRKD2 CTBP1 COPB1 A2M NBR1 ACADSB DDX47 COPB2 CDK8 PRKAA1 HNRNPM UBA1 DYNC1LI1 PPP2R2A MON1B PLOD2 NOP2 TALDO1 LRBA HYOU1 MRPL3 TPP1 GRN ESYT1 CUL2 MT-ND5 HDAC3 PCYOX1 POFUT1 AKAP11 DDX46 CTTN GAPDH SH3GLB1 GNAS MCM7 C9orf72 DDX6 SYNE2 RBM12 FMR1 ALDH3A2 ACTR3 USP14 PYCR1 CRLF3 FDPS PREB BAX FBXW11 CSTF1 TIPE1 G3BP2 NME4 DDX17 GABARAP ANKFY1 KHDRBS1 AHSG CSK NDUFS7 RPL13A USP35 TECR SLC25A13 CLIC1 TMEM33 SLC25A22 TUFM HSPA1L PABPC1 APAF1 ACOT9 BAG5 LRCH2 DDX54 MUL1 ZBTB17 RPL4 ITCH PITRM1 SEC61A1 HNRNPAB CDC5L CHUK CAPN1 FARSB CLP1 MTERF3 WIPI1 TIGAR SLC12A6 HSP90B1 FKBP4 MT-CO2 PARP1 FAF1 HDHD5 ATXN10 TOMM20 SMARCAD1 PHB2 SDHA TOMM5 HDAC6 UTP18 KMT2C SNRNP40 IMPDH2 KPNA5 TUBGCP3 CRNKL1 MCM6 NFKB1 DDX18 NELFB NFE2L2 NFKB2 PIN1 TTC38 ADPGK GMDS UBC CKAP4 HNRNPL BLVRA SLC25A5 IL24 TUBA1A RPS2 SDCBP TAF5 PES1 PPP3CA PSMB5 LBR CDC27 TARS1 LMO7 SCYL1 KDELR1 EEF2 BUB3 OGT GFPT1 PPP2R5C HADHB UBE2L3 ACTR2 PRMT3 DPYSL3 KIF11 KPNA2 GNL1 SLC25A1 PPP2R1A WDR6 SRRM2 RPL27A BCAS3 NIBAN2 FBXO3 GNB2 IGF2BP2 DBN1 ACSF3 OPTN MAT2A HS2ST1 JMJD6 CBR1 PLRG1 ATP5F1B PLEC THOC2 DHX38 USP47 ADSS2 ATG4A RPS6KA1 SMARCD2 NDUFS1 PPP2R2D NSDHL PSMG3 TUBG1 TOP1 LLGL1 RPS25 CREB1 MAP2K3 HBS1L HSPA6 HTRA2 NIPSNAP1 PELO GPCPD1 NDUFA10 PRIM2 CHDH CDK5RAP3 PYGB PRKCD ANKRD13A SYNCRIP MCMBP HACD3 C1QBP FAM20B RPS5 PPM1G KIF1A UAP1L1 IDH3B STRN4 GNA13 PRDX4 BNIP3L P4HA1 ABHD12 LTA4H HPF1 FTSJ3 SHC1 PIP4K2C ABCF3 PARK7 UBE2D2 USP30 UBE2N MTPAP P4HB WDR18 TOM1 CARS1 UGP2 SLC25A25 CWC22 SIAH1 NEXN BECN1 MCU VDAC1 PCK2 HGS MAP1LC3B2 HNRNPA2B1 TOMM7 SNAP47 HIF1A DKC1 SMC1A WDR70 DHX9 TRIM5 UBAP2L PAF1 SERPINH1 DDI2 RETREG1 KIF5B RIMOC1 HAUS4 HNRNPH1 ACACA DDX49 MYO6 GLS NUP93 SERPINB1 MAEA WWOX HDAC1 USP36 ALDH16A1 WARS1 SEC62 GARS1 EWSR1 RCAN1 HSPA4L USP39 STK38 STT3B ATAD3B BAG3 SRP68 HUWE1 ZNF512 PRPF4 RBBP4 LRCH4 HSPA1A PPFIA1 FADS2 SEC22B MRPL4 DPP3 GABARAPL1 PGAM1 VPS26A RPSA MUC1 TAX1BP1 SF3A1 POLR3B SNX4 G6PD HK2 VAMP7 KARS1 SHMT1 DTYMK MOV10 ATP6V0D1 HNRNPR VIM STIM1 DIAPH2 FLOT2 YWHAZ LDHA PABPC4 DARS1 TBC1D22A UBE2G2 TUBA8 ATG4C ARMCX3 STEAP3 ANXA1 NDUFA9 TP53 RPS27A PPME1 PSMD2 LARS2 PWP1 CARM1 DDX1 EPHX1 MON1A PDK2 MYO1B NUCLEOLIN IVD MAPK1 ARPC4 GSK3A TRMT10C DHX15 RAB10 ERO1A PHGDH PSMD13 NADSYN1 PGS1 ABAT CSTF3 RABGAP1 VPS26C EPPK1 MAPK9 BCAT2 PSMB2 COPG1 FEN1 EIF2B5 FAF2 GATAD2B PKM HNRNPK ARCN1 WFS1 RECQL MAP2K2 ACTR1A NDRG1 PRP4K TRIM25 MYH9 UVRAG PGD DDX56 PNO1 CDKAL1 MCM2 HNRNPC SMS TBC1D17 HSPD1 F13A1 AGK TMPO CDC34 GOSR1 SF3A2 DISC1 CALU PAPSS1 CBL ARHGEF2 AIFM1 HGH1 ACIN1 CISD2 EIF3C SCAMP3 RPS11 NEFM NDUFS2 SLC25A4 GDI1 ARFIP2 USP8 GMPPA DNAJC7 SEC23A SRRT P4HA2 PGM2 RPL14 TRIM28 ANAPC7 PPWD1 AGO2 PPM1F CD55 YTHDC2 SEC24B ZC3H18 CORO1A OAS3 PC ZNF277 NCLN FLT3 SGPL1 SMURF1 HMBS ZC3H15 PTPN11 DHX30 TIMM44 SMARCA5 CDC20 HAT1 ACAT1 PLCG1 UBE2Z ALDH2 MAP1LC3C ATIC TPT1 AIMP2 APP RFC2 UFL1 WDR26 FIG4 HNRNPUL1 XRCC6 CCT3 RNF121 ATG5 MACROH2A1 CARS2 STX10 DEK RCN1 EIF4G2 SRPRA RALGAPA1 MYBBP1A RMC1 THUMPD3 CAV1 VPS37A AKR1E2 TUBB GPI APMAP SUN1 SAE1 NEDD4L CD81 NDUFV1 IRGM RNF41 CANX DDOST IRAK1 GYS1 RHOT2 YWHAH SMARCD1 STK4 GCLC LMAN1 MARS1 ADD3 ROCK2 NCAPD2 RPTOR HLA-A CCT5 MIEF1 OLA1 ALDH9A1 POLR1C ELAVL1 FUNDC1 CLPB IAPP DPP9 RRAGC GORASP2 MEGF8 AKAP8L ILF2 SERPINB6 SLC25A3 FLNB UBXN1 ACTR10 SEPTIN11 ACSL4 RPL8 PMPCB CSDE1 RMDN3 PRPF38B RPL36 WDR77 TUG1 TRAPPC12 PRPF3 MAP4K4 EIF2B3 COASY NAA10 FERMT2 AFG3L2 PALLD SIRT2 ARHGEF1 PRDX6 CAND1 TM9SF3 RO60 PSMC3 PNP NKRF SREBF2 SAR1A MSRB2 CAP1 PSMD11 POLD2 DAP3 RPL12 HP1BP3 PPAT TAB1 NUP98 TBC1D15 CERS1 ADSL AMFR PHF6 TRAP1 SARS2 PRKAR1A VPS13C ACTG1 DPM1 STAT3 PRPF8 MAPK3 SNX30 MRPS27 NOD2 ATP6V1A RPL28 PUS1 FOXO3 ACOX1 EPB41L5 SAMM50 PRKACB PPIB DDX39A AP3D1 PSMD12 RAP1B PRIM1 DEF8 BABAM2 MCM4 NAE1 HSPA9 DNM2 RAB35 RBBP5 ATP5PB YME1L1 PRKDC CHMP2A MCM3 PSMC1 MAPKAPK2 CHCHD3 LRRC47 U2AF1 EMC1 MRPS30 MDH1 VPS35 DDB2 MATR3 SREBF1 CPSF6 CAMK2D ORC5 PCBP2 MTARC2 RBBP7 PDCD6IP NIPSNAP2 STIP1 RHOT1 UQCRC1 TUBB2A ACAD11 NSUN2 RPL29 SEC24A FAM120A UQCRC2 RPL3 PGM1 TNPO1 MMS19 ATG7 TOR1AIP1 SNRNP200 ATG2B LDHB SNX3 PGK1 BCKDHA NFS1 MYO9B AKAP1 PRDX1 MCL1 ALDH5A1 ATG4B PKN2 EMD PRKAG1 AP3M1 TAFAZZIN ALDH1B1 ARHGAP1 OXCT1 TSR1 ATG14 PRPF6 WDR46 STK26 RPS15A RMP64 LUC7L2 LAP3 EIF3F CNDP2 LRRK2 RPN1 RIC8A HTT MIF KHNYN POLR3A RPS3 VPS45 EPS8L2 GNAI2 ASMTL SNX17 CCZ1B UCHL1 GOT2 BZW1 WDHD1 YES1 NUDT19 KYAT3 ELAC2 BAG6 CCDC47 AP3B1 EMC4 NLRP3 NOP56 TBL2 PSAT1 CTBP2 ZFYVE1 ATP6V1B2 ASNS VDAC3 HNRNPF RAB11FIP5 PFKL TRMU RPS16 TMEM43 TSC2 ILF3 TARDBP SEPTIN9 SPECC1 HNRNPDL EIF2AK2 RPS9 RPL6 PM20D2 LPCAT3 HSP90AB1 PGK2 PREP GLUL RBM39 DPYSL5 TTLL12 PDP1 RPS20 ZNF622 TSPO ST13 TRAF6 TGFB1 DRG2 RRAGA EIF3I GPSM1 ATP1B1 TUBB4B CYB5R1 SUDS3 MRPS2 CLTC ATG12 APBB1 GOLGA5 EFTUD2 ATG4D IGF2BP1 RPLP0 BYSL RB1CC1 KPNA6 CUL4B ACAA2 NAA15 NRF1 VIPAS39 RPS18 PLSCR1 GPS1 NAMPT MAP3K7 NAT10 BST2 MTX2 GBA1 RPL15 GMPS GABARAPL2 TCHP PPP1R7 SLC16A1 EIF3B YARS2 CAPN2 PSMD1 HNRNPH2 PSMC4 PIGK RFC1 MRPS7 SNTB2 RPL38 VPS41 BAG2 ACADVL IBA57 UPF2 VPS29 DNAJA3 DPYSL2 RTN3 TRMT5 PRMT5 DIS3 SNRNP70 RPL19 HDGF MIOS XIAP PKN1 POLR2B MADD HSPB1 GFPT2 MTHFD1 GDI2 CHEK2 DGKE PDIA3 ZDHHC13 TMX3 SIRT3 GOPC SRSF1 PSMC5 AFG2A ANXA5 GSTP1 CCAR1 FXR2 PRPS1 AP2M1 ENO1 RPL34 MRPS34 PSMD14 AP1M1 SRP72 FIS1 MAGED2 CALR SARS1 FNTB AARS2 SNX6 MON2 RPS17 TES RPL9 FLOT1 MRI1 STOML2 CCT7 FECH NPLOC4 TFEB NAP1L1 SF3B2 SMAD2 MTFP1 TOR1AIP2 ERLIN2 MTCH2 PI4KB U2AF2 RPS4X NADK2 CALCOCO2 RPL5 GSPT1 RPL32 SLC3A2 PSMA7 OSBPL9 FUBP3 VARS1 PDE12 UBB NDC1 HSPA5 CDC37 UMPS AGPS QARS1 HADHA SFPQ ALG1 SMAD3 GNL3 BLTP3A HMGB1 FH CAPN11 NT5C2 ATAD3C SNX9 DNPEP ATP6AP1 HNRNPD AKT1 NXN AP1B1 ZNF326 RNPEP PDIA6 TIMM23 RPS26 KPNB1 RAB1B PCNA ETF1 RPL18 EIF3D MST1 GAPVD1 PINK1 PRKAA2 SHPK FKBP15 EDC4 PDK1 TRIP13 IGF1 ATG16L1 HSPA4 PGM3 CAD EIF5B EIF2S3 DRG1 RAB21 EDC3 UFSP2 PYGL MTX1 PPIL4 WDR45 BSG PCBP1 CLINT1 PSMD3 SPATA18 PRMT1 ATP5F1A CDK11A DDX52 CCT2 USP15 AARS1 GAK ASS1 MARCHF5 PTPN1 GCDH IDH3G TPP2 HSD17B10 PHAF1 EEF1G FYCO1 GHDC TSLIG3B NUDCD1 GNA11 SRPRB ACAD9 SPTBN2 DNMT1 NARS1 ARL8B CPNE3 COG6 MT-ND6 ATP6V1H RAN SQSTM1 PAPSS2 EIF4A2 RPS6KA3 RPL13 LMNB2 ATG13 CMAS DDX39B NARS2 RPL35A SWAP70 NUP88 BIRC2 ACTL6A FASN LMCD1 ACSL3 PARD6B PLEKHA1 CPNE1 PUF60 IRF3 TJP2 PDLIM5 CNP NMD3 AHCYL1 TXN PSMD6 ALDH18A1 ESYT2 PSMC6 VCAM1 EIF3L TSLIG3A YKT6 EIPR1 CHD4 RPL18A SPTBN1 TEX10 DDB1 HNRNPA3 HPRT1 HSP90AA1 TRAFD1 AMBRA1 CRTAP BCL2L1 CA2 CORO1B HSPA13 RPS14 GTF3C4 COPA POLA2 NUP85 ATP6V1G1 MAVS SESN2 POR EML2 USP9X METAP1 ABCD3 YBX1 SRPK1 TRIM26 DUSP1 SPATA33 PPOX HS1BP3 RNH1 FADS3 STUB1 YWHAE TUBB4A CDKN2A PMS2 MRPS16 ABCE1 DCAF8 PTRH2 EIF2S2 GLB1 GOT1 RPL21 SEC23B PTBP1 SIAH3 SSRP1 ALDOA TRMT1 VCP MYH11 VPS13D GRHPR RAB7A GRWD1 NT5DC2 HDAC2 ADH5 KIF3B PDK3 SNCA PFKM LYAR ABCB10 RBM14 JUP DARS2 MFN1 CDC73 RCC2 SLC25A10 DDX5 CUL3 OXSR1 KPNA4 CIAO1 TOMM40 GANAB UBE2D3 SND1 EPRS1 DDX23 PIGS EARS2 GART PPFIBP1 SNX27 EIF3G ANLN BLMH BCS1L HCCS VAPB MBOAT7 GBF1 BAK1 TBC1D4 TSEN2 BZW2 PGAM5 RACK1 CDK1 TLK2 NAXE AHSA1 RPL10A RBM22 TGM2 DNM1L CAT MTOR MKRN2 VPS16 SSB DDX21 VAC14 IDH2 ATM MYLK CTPS1 KEAP1 TFE3 RUVBL1 GOLGA4 HSPH1 RUVBL2 BAG4 LUC7L3 CLEC16A FBXO7 NUP205 PRKD3

Column: mmc5.docx-0-TF
Genes (14): RCOR1 GABPA HDAC1 ATF2 CREB1 FOXA2 FLI1 EP300 ESR1 ETS1 ERG FOXA1 ELF1 EGR1

Column: mmc5.docx-0-TF_1
Genes (14): STAT3 ZNF24 ESR1 RUNX1 FLI1 ETS1 SPI1 ATF2 EP300 CREB1 ELF1 EGR1 ERG RFX1

Column: mmc5.docx-0-TF_2
Genes (13): FOXA2 EGR1 FOXA1 NRF1 GABPA ELF1 RUNX1 SPI1 ZNF24 STAT3 RCOR1 RFX1 HDAC1

Column: mmc6.docx-0-RBP
Genes (19): CSTF2T RBM4 NXF1 RNPS1 RBMX IGF2BP3 U2AF1 ELAVL3 YTHDF1 SCAF8 DDX3X HNRNPC UPF1 ALYREF ELAVL1 G3BP1 TARDBP IGF2BP1 U2AF2

Column: mmc6.docx-0-RBP_1
Genes (23): ELAVL3 ALYREF PTBP1 TARDBP UPF1 FUS HNRNPC LIN28B RBMX RNPS1 U2AF2 G3BP1 PCBP2 CELF2 HNRNPL U2AF1 IGF2BP1 HNRNPM ELAVL1 YTHDF1 DDX3X CSTF2T YTHDC1

Column: mmc6.docx-0-RBP_2
Genes (21): YTHDF1 U2AF2 YTHDF2 U2AF1 LIN28B ALYREF IGF2BP2 PTBP1 RBFOX2 RNPS1 SCAF4 IGF2BP3 RBMX ELAVL1 NUDT21 DDX3X TARDBP YTHDC1 HNRNPC UPF1 SCAF8

Column: mmc7.docx-0-mRNA_1
Genes (5): NR4A1 P4HA1 TUBB6 NAMPT PPP2R2A
